Source: Rummagene, which extracts columns of genes from supplementary tables. Genes are given as human symbols even where the study used another organism, and not in the table's order.

Genes (13): ASXL1, FAT1, FLT1, FOXO1, JUN, KMT2D, LIFR, MST1R, NSD2, SETD2, TERT, TET2, USP6
Column: v1.xml-Table_3-Overlapping_gene_mutations_for_CUHN043_patient_and_cell_line

Paper: PMC13336141
